Gene lists read by software from the paper's tables and supplementary files (Rummagene). Names were converted to human gene symbols, whatever the organism studied; row order is not kept.

Genes (130): ANAPC11, ARHGEF1, ARID1B, ARPC3, ARRDC3, BCL9, BCLAF1, BLNK, BTBD19, C5AR1, CCDC88C, CCNT1, CD19, CEACAM20, CHAF1A, CIT, CLIC2, CLIC4, CNTFR, COPG1, COX20, COX5B, CPLX2, CS, DEFB1, DGKB, DOCK11, DUSP22, ELAVL1, EVL, FBRS, FBXW7, FCRL3, FDX1, FEZ2, FGD3, FKBP11, FOXO1, FOXO4, GDPGP1, GFI1, GMDS, GMIP, GNE, GSK3A, HAUS1, HDGF, HIC1, HIVEP2, HMGB2, IER5L, IKZF3, IRF2, IRX5, ITGB2, KDELR3, KLHL36, LCK, MAML2, MAP1B, MAP3K3, MLYCD, MOSPD1, MRPL24, MRPL40, MS4A8, MUC1, MYCBP2, NACC2, NANS, NDUFAF3, NDUFB10, NDUFB4, NDUFB7, NDUFS1, NFKB2, NLRC3, PARS2, PCSK7, PDSS2, PICALM, PMAIP1, PRDM1, PRKCD, PTPMT1, PTPN6, PWWP2B, RABEP2, RAC2, RAP1GAP2, RDX, RHOH, RUNX1T1, RUVBL1, SEMA4A, SHOX, SHQ1, SIAH2, SIX4, SLA, SLA2, SLC29A2, SLC38A2, SORD, SPIB, SPTBN1, SREBF1, SS18, SSR4, STUB1, SYT1, THSD7A, TLE3, TMEM101, TMEM147, TMOD1, TNFRSF21, TTC39C, VPS37C, VPS72, VSIG8, YBEY, YPEL5, ZBTB16, ZCCHC14, ZDBF2, ZEB1, ZEB2, ZNF683, ZNF746
Column: aging-16-205575-s001.xlsx-supplymentary_tableS1-Supplementary_Table_1_Results_of_single_factor_regression_analysis

Genes (355): ABAT, ACSL1, ACSL4, ACTG2, ADAMTS1, ADAMTS15, ADGRB2, ADH1B, ADIPOQ, AFF3, AGR2, AGR3, AIF1L, AKR7A3, ALDH1A3, AMOTL1, ANXA1, ANXA3, ANXA9, AQP5, AR, ARL4C, ASS1, ATF3, BBOX1, BCAM, BCAS1, BMPR1B, BOC, C19orf33, C1S, C3, C4A, C4B, C5AR2, CA12, CACNG4, CALB2, CAPN6, CAPN8, CAV1, CAV2, CAVIN2, CCDC74A, CCL18, CCL21, CCND1, CCNO, CCNP, CD36, CDH3, CEACAM5, CEACAM6, CELF2, CELSR1, CFB, CHAD, CHI3L1, CHI3L2, CHRDL1, CHST3, CIDEC, CLDN8, CLEC3A, CLMP, CMBL, COL10A1, COMP, COX6C, CP, CPB1, CRABP1, CRABP2, CREB3L4, CRYAB, CX3CL1, CXCL2, CXXC5, CYP2B6, CYRIA, DCPH1, DDR2, DEFB1, DEGS2, DEPP1, DGAT2, DIO1, DMD, DNAJC12, DNALI1, DPT, DSC2, DSC3, DSG3, ECM1, ECRG4, EDN1, EEF1A2, EGFR, EGR1, ELF5, EN1, ENPP2, ESR1, EVA1B, EVL, FABP4, FABP7, FAM107A, FAM171A1, FAM234B, FAT1, FBP1, FBXL16, FDCSP, FGD3, FHL1, FMNL2, FMO2, FOLR1, FOXA1, FOXC1, FSIP1, FZD7, G0S2, GABRP, GALNT6, GAMT, GATA3, GDF15, GFRA1, GLYATL2, GNAI1, GP2, GPD1, GPM6B, GPRC5A, GPRC5B, GPX3, GREB1, GSTP1, H1-2, H2AJ, H2BC5, HAPLN3, HID1, HPN, HRCT1, HSH2D, HSPB1, HSPB6, ID4, IGFBP2, IGLL5, IL33, IL34, IRX1, ITM2A, JCHAIN, KCNE4, KCNJ11, KCNJ3, KCNK15, KCNN4, KDM4B, KIF12, KIT, KLF5, KLHDC9, KLK5, KLK6, KLK7, KRT14, KRT15, KRT16, KRT17, KRT18, KRT19, KRT23, KRT5, KRT6B, KRT8, KRT81, LAMB3, LDHB, LEP, LMX1B, LOC102723407, LOXL4, LPL, LRG1, LRRC56, LTF, LYVE1, MAGED2, MAML2, MAPT, MARCO, MATN2, MET, METRN, MFGE8, MIA, MID1, MISP, MISP3, MLPH, MME, MMP11, MMP7, MRAS, MRC1, MSMB, MT1X, MUC1, MUCL1, MYB, MYLK, NAT1, NCOA7, NDRG2, NECAB3, NFIB, NFIL3, NHERF1, NKAIN1, NME3, NPNT, NPY1R, NRN1, OLFM4, OXTR, PADI2, PAFAH1B3, PARD6B, PCOLCE2, PCP2, PGR, PHGDH, PI16, PI3, PIERCE1, PIGR, PKIB, PKP1, PLA2G4A, PLAAT4, PLIN1, PLIN4, PM20D2, PPM1J, PPP1R14C, PPP1R1A, PRELP, PREX1, PRNP, PROM1, PRR15, PRR15L, PRR36, PRRT3, PSAT1, PTN, PTX3, PYCARD, RAB26, RAMP1, RARA, RARRES1, RBP4, RCAN1, REEP6, RET, RGS2, RHPN1, RIMS4, RND3, RNF145, RNF150, S100A14, S100A8, S100A9, S100B, SAA1, SAA2, SAA2-SAA4, SCARA5, SCCPDH, SCNN1A, SCUBE2, SEMA3B, SERPINA11, SERPINA5, SERPINB5, SFRP1, SIAH2, SIGIRR, SIRPA, SLC16A6, SLC27A2, SLC34A2, SLC39A6, SLC44A4, SLC6A14, SLC7A2, SLC7A8, SLITRK6, SLPI, SMIM22, SOD3, SOSTDC1, SPDEF, SPRY2, SRARP, SREBF1, SRPX, STAC2, STARD10, STC2, SUSD3, SYNM, SYT1, SYT13, TBC1D9, TCEAL3, TCF7L1, TF, TFF1, TFF3, TGFBR2, THSD4, TINAGL1, TJP3, TMC4, TNFRSF21, TNNT1, TPRG1, TPRN, TPSG1, TRARG1, TRIM2, TRIM29, TSPAN1, TSPAN13, TTC36, TTC39A, UBE2E3, VAV3, VGLL1, WIF1, YBX3, ZG16B, ZMYND10, ZNF552, ZNF703
Column: aging-16-205575-s002.xlsx-Sheet1-Supplementary_Table_2_Results_of_gene_differential_expression_analysis

Paper: PMC10929816
